Source: Rummagene, which extracts columns of genes from supplementary tables. Genes are given as human symbols even where the study used another organism, and not in the table's order.

Genes (172): CDK1, PGM2, PFKP, ECD, ALDOB, IER3, CENPA, PKM, GMPPA, HK2, GFPT1, PGK1, TFF3, FKBP4, IL13RA1, TKTL1, VEGFA, GALM, GCK, MERTK, SDC1, DCN, CASP6, ZNF292, NANP, GLCE, HS6ST2, EFNA3, CTH, GPC4, B4GALT2, GPC1, STMN1, GALK1, LHX9, GMPPB, B3GAT1, GALE, SDC2, ALDH1B1, RARS1, GNE, NDST3, MXI1, HK3, VLDLR, SLC16A3, AGRN, FBP1, STC1, PYGL, HSPA5, SAP30, ALDOA, FUT8, B3GALT6, CD44, RPE, ENO2, TALDO1, EXT1, PMM2, HAX1, HOMER1, GUSB, GPI, ALDH2, DEPDC1, GOT1, SLC35A3, DSC2, CLDN9, AGL, GPC3, ENO3, ADH1B, CHST12, ALDH1A3, CHST2, ACSS1, TXN, CHPF2, MED24, CHST6, VCAN, ISG20, ALDH3A1, ANKZF1, SDHC, SOX9, ME1, CLN6, SDC3, IDH1, KIF2A, BPNT1, RBCK1, SRD5A3, ALDOC, B4GALT1, PDK3, ARTN, KDELR3, KIF20A, MDH1, HK1, PFKM, LDHA, PSMC4, COL5A1, SPAG4, GLRX, DPYSL4, PAXIP1, SLC25A10, ALDH3B1, PKP2, B3GAT3, CAPN5, PYGB, IRS2, B4GALT4, CLDN3, B4GALT7, EGFR, LHPP, PPFIA4, ALDH9A1, MET, ARPP19, PGM1, ENO1, CXCR4, AKR1A1, GCLC, GFUS, UGP2, POLR3K, IGFBP3, G6PC2, AK4, HMMR, HS2ST1, NDUFV3, ABCB6, NSDHL, COG2, ALDH3A2, CHST1, MIF, TPBG, PGLS, P4HA2, CACNA1H, COPB2, PHKA2, AURKA, RRAGD, PPIA, PLOD2, G6PD, NASP, SOD1, PGAM1, PLOD1, GOT2, IDUA, FAM162A, GAL3ST1, ANG, EXT2, TPST1
Column: Supplementary_Data3.xlsx-Sheet1-Table_SIII_Results_of_Pearson_s_correlation_analysis

Genes (78): COL6A2, LUM, DDIT4L, DYNLT5, HOXA5, TNFAIP6, IL13RA2, PDPN, PLAU, CXCL10, COL1A1, TMT1B, CCDC8, THBS1, CHI3L1, POSTN, G0S2, CA3, MEOX2, FLNC, BUB1B, IGF2, TOP2A, MOXD1, MYBL2, DES, SERPINA5, EMILIN3, PDLIM4, GDF15, OTOS, PTX3, VASN, SAA1, RSPH4A, COL4A1, TNFRSF12A, CFAP144, SEC61G, CHI3L2, PLA2G5, KIF20A, C7orf57, COL5A1, COL4A2, FABP5, NNMT, LIF, IBSP, TIMP1, JCHAIN, WDR38, PLAT, LTF, LGR6, PLA2G2A, ABCC3, HOXD9, COL3A1, EMP3, COL1A2, IGFBP2, ANXA1, MMP9, TEKT1, NPNT, MET, DMRTA2, FMOD, SPOCD1, TGFB2, SERPINE1, SRPX2, CTHRC1, SEPTIN14, TTR, RBP1, CFAP141
Column: Supplementary_Data6.xlsx-Sheet1-Table_SVI_A_total_of_89_differentially_expressed_genes_were_identified_between_the_high-_and_low-risk_groups

Paper: PMC11005085
